Gene lists read by software from the paper's tables and supplementary files (Rummagene). Names were converted to human gene symbols, whatever the organism studied; row order is not kept.

Genes (5): IL4 ERAP1 PTPN22 NLRP3 TNFRSF1A
Column: annrheumdis-2018-214625supp001.docx-1-Gene

Genes (20): HHAT ICOSLG GPR37 ERAP1 IL6R RUNX3 BACH2 ZMIZ1 IL12B TYK2 FCGR2A NPEPPS GPR35 UBE2L3 CARD9 GPR65 NOS2 IL7R NKX2-3 SH2B3
Column: annrheumdis-2018-214625supp001.docx-2-Gene

Genes (19): NFKB1 IL23R IL11 CMC1 IL27 CDKAL1 ACTA2 CEP43 ERN1 TYK2 IL12B ERAP2 SIRAL2 PPP2R3C ASAP2 TBX21 FCGR2A ANTXR2 BACH2
Column: annrheumdis-2018-214625supp001.docx-3-Gene

Paper: PMC6579548
